Source: Rummagene, which extracts columns of genes from supplementary tables. Genes are given as human symbols even where the study used another organism, and not in the table's order.

Genes (1210): AAAS, AADAT, AARS2, ABCB4, ABCD1, ABCG1, ABHD2, ACE, ACOT11, ACOX2, ACSS2, ACTN3, ACVR1C, ACVR2B, ADAM17, ADAMTS13, ADCY6, ADCY7, ADCYAP1, ADGRA2, ADORA1, ADRA1A, ADRA2B, ADRB2, AFMID, AGER, AGT, AKAP6, AKAP8L, AKR1C1, AKR1C3, AKT1, AKT2, ALCAM, ALDOA, ALK, ALKBH5, ALOX12, ALOX12B, ALOX15, AMACR, AMH, ANAPC2, ANAPC4, ANAPC5, ANGPT2, ANGPTL3, ANK3, ANKLE2, ANKRD13C, ANKZF1, ANO4, ANXA1, ANXA3, APCS, APLNR, APOA1, APOA4, APOH, APP, APPL1, APPL2, APRT, AQP1, ARCN1, ARF1, ARG1, ARHGAP40, ARHGAP44, ARHGEF15, ARHGEF2, ARID1A, ARIH1, ARK2C, ARMS2, ARPC1A, ARRB1, ARRB2, ARSB, ARX, ASPDH, ASPN, ATAD5, ATF3, ATG5, ATM, ATP13A2, ATP1A1, ATP1A4, ATP1B1, ATP2B4, ATP5F1C, ATP5MF, ATP6V0A2, ATP6V0D1, ATP6V0E2, ATP7A, ATP8B1, AVPR1A, AXIN1, AZU1, B3GLCT, B3GNT8, BABAM1, BACE2, BANF1, BAX, BBS4, BCL2, BCL6, BCO2, BCOR, BDH2, BECN1, BHLHA15, BIN1, BIRC2, BLNK, BLOC1S3, BMAL1, BMP4, BMP6, BMPR1B, BNIP1, BOK, BRCA1, BRINP1, BTG2, BTRC, BUB3, C12orf57, C14orf39, C1D, C1QTNF12, C5, CA7, CABP4, CACNG8, CACYBP, CALB1, CALM3, CALR, CAMSAP1, CAMSAP3, CAPZA1, CARMIL1, CARMIL2, CASP2, CASQ1, CASQ2, CATSPER2, CAV3, CCDC39, CCDC78, CCHCR1, CCL27, CCL8, CCNB1, CCNG1, CCNI, CCP110, CCR2, CCR4, CCR6, CCR7, CCRL2, CCT7, CCT8, CD109, CD160, CD274, CD300A, CD36, CD38, CD40, CD46, CD47, CD55, CD6, CD79A, CDC14B, CDC42, CEMIP, CEP120, CEP164, CERS1, CERS5, CETN2, CFC1B, CFTR, CGAS, CGRRF1, CHAC2, CHAMP1, CHD4, CHD7, CHEK2, CHIT1, CHMP2A, CHMP3, CHMP5, CHMP6, CHP1, CHRAC1, CHRNA2, CHRNB2, CHRNB3, CHUK, CIDEA, CIITA, CIRBP, CLCN3, CLEC3B, CLIC4, CLP1, CLSTN3, CLTRN, CLYBL, CMKLR1, CNBD2, CNIH3, CNKSR2, CNN3, CNOT6, CNOT7, CNR1, CNST, CNTRL, COL2A1, COL3A1, COL4A5, COL5A2, COL8A1, COX4I2, COX6C, COX7B, CR1, CREBRF, CRHR1, CROT, CSF1R, CSF2, CSH1, CSNK1A1, CSNK1D, CSNK1E, CSPG4, CSTB, CSTF1, CTCF, CTHRC1, CTLA4, CTNNB1, CTR9, CTTN, CX3CR1, CXCL17, CXCL5, CXCL8, CXCR2, CYBA, CYBB, CYLD, CYP1A1, CYP27B1, CYP2D6, CYP2E1, CYP4A11, CYP7A1, DAB1, DACT1, DAG1, DAP, DAP3, DAZ4, DBF4, DBF4B, DCHS1, DDIT3, DDT, DDX20, DDX21, DDX39B, DDX3X, DDX51, DEFA1B, DEFA6, DEFB127, DFFA, DGAT2, DGKQ, DHFR, DHX36, DHX8, DKC1, DLAT, DLG1, DLG4, DLX2, DMAC2L, DMBX1, DMKN, DNAJC4, DNAJC5, DNASE1L3, DNM2, DOCK8, DPCD, DPY19L1, DRD2, DRD3, DRD5, DSCAM, DSPP, DTNBP1, DUOX1, DUSP1, DUSP8, DVL1, DYDC1, DYNC1I2, DYNC1LI1, DYNC1LI2, DYNC2LI1, ECM1, ECT2, EEF1A1, EFNA1, EGF, EID2B, EID3, EIF2B4, EIF3J, EIF4G1, EIF6, ELAC2, ELAVL2, ELL, ELP6, EMB, EMD, EMILIN1, EMP2, EN1, ENPP4, ENTR1, ENY2, EPHA2, EPHA3, EPO, EPS15, EQTN, ERCC1, ERCC2, ERFE, ERLIN2, ESR1, ESRRA, ESRRB, ETFA, ETFDH, ETNK2, ETV2, EYA4, EZR, F2, F2R, F2RL1, F7, F9, FABP1, FABP5, FADD, FAM3A, FBLN1, FBXL20, FBXO4, FBXO5, FBXW11, FBXW7, FBXW8, FCER1G, FCN1, FES, FFAR1, FFAR3, FGF13, FGF14, FGFR4, FGG, FGR, FHIP1B, FHL3, FIGNL2, FKBP1A, FKBP1B, FLCN, FLNA, FLOT2, FMO2, FOS, FOXA2, FOXC1, FOXC2, FOXE1, FOXF1, FOXF2, FOXO1, FOXO3, FOXP3, FPR1, FUS, FXN, FXYD3, G6PD, GABRB2, GALR2, GATA6, GATM, GBP3, GCG, GCK, GCNT1, GDNF, GEN1, GFAP, GFI1, GFRA3, GFRAL, GHRHR, GHRL, GHSR, GIPR, GJA4, GJB4, GLI2, GLI3, GLIPR2, GLUD1, GMFG, GNAO1, GNAT1, GNAT2, GNL3, GNRH1, GNRHR, GPAT2, GPC1, GPR161, GPR3, GPR37, GRIN1, GRINA, GRM4, GSN, GSTM2, GSTP1, GSTT2B, GTPBP4, H1-0, H1-2, H1-5, H2BC1, H3C7, H4C12, H4C9, HABP4, HAMP, HAS2, HAUS2, HBA2, HDAC2, HDAC3, HDAC8, HDLBP, HECW2, HEG1, HERPUD1, HES3, HES5, HEXIM1, HEY1, HFE, HGF, HIBCH, HIF1A, HINT1, HIP1R, HLA-DPA1, HLA-F, HMGA2, HMGB4, HMGCL, HMGCR, HMHB1, HNRNPC, HNRNPK, HNRNPU, HOXA7, HOXB7, HOXD9, HPS4, HRAS, HSD17B4, HSD3B7, HSP90AA1, HSP90AB1, HSPA1A, HSPA1B, HSPB6, HSPD1, HSPG2, HSPH1, HTR2C, HTRA1, HTRA2, HTT, HYAL1, HYCC2, ICAM1, ICOSLG, IDH1, IDH3G, IDO1, IFNA2, IFNA6, IFNG, IFRD1, IFT140, IFT52, IGBP1, IGF1, IGF2, IGFBP7, IHH, IL10, IL13RA2, IL15, IL17RA, IL1RAPL1, IL1RN, IL26, IL31RA, IL36A, IL36G, IL4, IL5, IL7, ILK, IMPACT, INHBA, INHBE, INS, INSR, IRAK1, IRF7, ISL1, ITGA5, ITGAM, ITGAV, ITGB4, JAK3, JMJD6, JMJD8, JMY, JPH4, JUN, JUNB, KALRN, KASH5, KAT2B, KAT7, KCNAB1, KCNG3, KCNH2, KCNK6, KCNQ4, KDM1A, KDM1B, KDM5A, KHSRP, KIF20B, KIF2B, KIF5A, KIF5B, KISS1, KIT, KLF4, KLHL40, KLK5, KRT12, KRT74, KRTAP5-9, LACRT, LAMP1, LAMTOR1, LARP4, LAX1, LBP, LDHA, LEO1, LEP, LGALS1, LGALS3, LGALS9, LGMN, LHX8, LHX9, LIF, LIG4, LILRA2, LILRA5, LIMCH1, LIPC, LMO2, LMOD1, LMOD3, LRFN5, LRGUK, LRP1, LRP2, LRRK2, LSM11, LUZP1, LYRM7, MAFB, MAGEA1, MALT1, MAML2, MAP2, MAP2K5, MAP4, MAP4K4, MAPK1, MAPK14, MAPK8, MAPRE2, MAPT, MARK2, MASP2, MATN3, MBD3L2B, MBL2, MBP, MBTPS1, MC3R, MCC, MCMDC2, MCOLN2, MDH1B, MED12, METTL14, METTL15, MFAP4, MGST2, MIF, MITF, MKS1, MLYCD, MMP14, MMP8, MMRN2, MNAT1, MPZL3, MRE11, MRGPRX4, MROH2B, MRPL10, MRPL14, MRPL47, MRPS18C, MRRF, MRTO4, MSC, MSL2, MSN, MST1, MT-ND3, MTAP, MTHFD1, MTMR2, MTR, MUC15, MVD, MVK, MYBBP1A, MYCN, MYMK, MYO5A, MYOD1, MYOG, MYOZ1, MYRF, NCAPH, NCDN, NCK1, NCKAP1L, NCOR1, NDC1, NDST2, NDUFA1, NDUFA10, NEB, NEDD4L, NEU1, NEU4, NEURL1, NF2, NFKBIA, NFKBID, NFKBIZ, NIBAN2, NIPBL, NKD1, NKX2-6, NKX2-8, NKX6-2, NLGN1, NLGN4X, NLK, NLRP12, NME5, NMNAT3, NMUR2, NOCT, NODAL, NOS1, NOVA2, NOX4, NPC1L1, NPHP3, NPNT, NPPA, NPPC, NPR1, NPRL2, NPS, NPY5R, NR1H2, NR4A2, NR4A3, NRP1, NSG1, NSMCE1, NTRK1, NTRK2, NUDT15, NUDT4, NUP214, NUP62, NUP88, OASL, OBSCN, OBSL1, OMA1, OMG, OPN1MW, OPRL1, OR10H3, OR13F1, OR4C46, OR4C6, OR4S2, OR8U1, OSBPL8, OSR1, OSTN, OVCA2, OVOL2, P2RX7, P4HTM, PABPC1, PACSIN1, PAFAH1B1, PAX7, PBLD, PC, PCBP2, PCDHGA5, PCNA, PCTP, PDCD4, PDE5A, PDGFA, PDGFD, PDK2, PDK4, PEA15, PER2, PGLYRP1, PGLYRP2, PGLYRP3, PGR, PHB1, PIAS4, PICK1, PID1, PIGO, PIGP, PIK3CB, PIK3CD, PIK3CG, PIK3R1, PIK3R4, PIN1, PIP5K1C, PITX3, PIWIL2, PJA2, PLEKHF1, PLK2, PLK3, PLXNB1, PLXND1, POLDIP3, POLR1B, POLR2I, POMT1, PPARA, PPARGC1B, PPP1CA, PPP1R12B, PPP1R14C, PPP1R3C, PPP1R9A, PPP2R1A, PPP3CA, PPP3CB, PRDM13, PRDX1, PRICKLE1, PRICKLE2, PRKAA1, PRKAB2, PRKACA, PRKCD, PRKCH, PRKDC, PRKN, PRM2, PRMT2, PRTN3, PRXL2C, PSEN1, PSMA2, PSMB1, PSMB11, PSMB4, PSMB6, PSMC2, PSMC4, PSMC5, PSMC6, PSMD10, PSMD11, PSMD12, PSMD3, PSMD4, PTBP2, PTCH1, PTGER3, PTGES3, PTGS2, PTH, PTK2B, PTN, PTPN11, PTPN2, PTPN22, PTPN6, PTPRK, PTPRO, PTPRT, PTPRZ1, PTX3, PUM2, PURA, PYCARD, RAB11A, RAB1A, RAB20, RAB23, RAB35, RAB3C, RAB6D, RAC2, RAD21L1, RAE1, RAET1L, RAG1, RAN, RANBP1, RAP1B, RAPGEF1, RAPGEF2, RARB, RASA3, RASSF2, RASSF5, RBM27, RBMS3, RBP4, RBPJ, RBPMS, RC3H2, REC114, RECQL4, RELN, RERE, REST, RETREG1, RFFL, RGS9, RHOB, RHOC, RHOJ, RIF1, RIMBP3B, RIPK2, RMI1, RNF19B, RNF207, RNF8, ROBO1, ROCK2, ROR2, RORA, RP1, RPGRIP1L, RPL11, RPL13, RPL23A, RPL7, RPS15A, RPS20, RPS3, RPS4Y1, RPS6KA3, RPSA, RRM1, RRP8, RSF1, RSPH9, RTEL1, RUNX3, RXFP2, RYBP, RYR3, S100A12, S1PR1, SALL1, SALL4, SASH3, SAXO1, SC5D, SCAI, SCAMP5, SCARB1, SCIN, SCN1A, SCN1B, SCN4B, SCRIB, SDC2, SDCBP, SDF4, SDHC, SEC16B, SEC22B, SEC24D, SEL1L, SELENOS, SERINC3, SERPINA12, SERPINB2, SERPINB3, SERPINE2, SERPING1, SET, SFN, SFRP1, SFRP2, SGCD, SGF29, SGMS1, SH3BP1, SHANK1, SHH, SHMT1, SHROOM3, SIK1, SIRT1, SIRT2, SIRT5, SIX1, SIX2, SIX3, SKI, SKOR2, SLAMF8, SLC12A4, SLC15A3, SLC17A1, SLC18A2, SLC1A5, SLC20A2, SLC25A14, SLC27A1, SLC30A3, SLC30A8, SLC37A1, SLC39A3, SLC39A5, SLC3A1, SLC4A10, SLC5A4, SLC6A14, SLC6A4, SLC7A13, SLC9A1, SLC9A3, SLFN14, SLIT2, SMAD6, SMARCB1, SMARCC1, SMARCD3, SMOC2, SMPD3, SNCA, SNX18, SNX32, SNX6, SOCS1, SOCS4, SOCS5, SOCS7, SOD2, SOS1, SOX5, SPAG5, SPDYA, SPI1, SPICE1, SPINK5, SPNS3, SPP2, SPRR1B, SPX, SRC, SRD5A3, SREBF2, SRP19, SRPK2, SRSF5, SSH1, SSTR2, SSTR3, ST8SIA4, STAC2, STAP1, STAT5B, STAT6, STC1, STIM2, STK11, STK26, STN1, STOML2, STOX1, STRN3, STX3, STXBP4, SULT1A3, SUMO2, SUSD4, SYCP1, SYNJ2, SYT3, TAB2, TACR2, TACR3, TAFA3, TAL1, TAOK1, TARDBP, TBC1D4, TBCD, TBCE, TBK1, TBX2, TBX3, TBX5, TBXT, TEK, TESC, TET1, TFAP2A, TFDP1, TFR2, TGFB1, TGFBI, TGFBR2, TGFBRAP1, TGM2, THPO, TIA1, TICAM1, TIMELESS, TIMM50, TIPRL, TKFC, TLN1, TLR3, TMEM250, TMEM38A, TMEM59, TMSB10, TNC, TNF, TNFAIP8, TNFRSF13C, TNFRSF14, TNFRSF1A, TNFSF11, TNNI1, TNNT2, TOX, TPCN1, TRAFD1, TRAPPC11, TRIM39, TRIM46, TRIM9, TRMT13, TSC1, TSPYL2, TSPYL6, TTBK1, TTBK2, TUBGCP6, TYRO3, TYROBP, UBAP1, UBC, UBD, UBE2D1, UBE2J2, UBE2N, UBE4A, UBXN1, UCHL1, UIMC1, ULBP2, ULK2, UNC13A, UPF1, USP18, USP8, UVRAG, VAMP2, VAMP7, VAMP8, VAPB, VAX1, VCL, VEGFA, VGF, VIM, VLDLR, VPS13C, VPS18, VRK2, VWA2, WDFY2, WDR35, WDR5, WDTC1, WFS1, WIPI1, WNT10A, WNT16, WNT3A, WNT5A, WNT9B, WRAP53, WT1, WWP2, XCL1, XRN1, YTHDF2, YTHDF3, YWHAE, YY1, ZBTB1, ZBTB7A, ZC3H10, ZC3H12A, ZDHHC1, ZDHHC13, ZDHHC23, ZEB1, ZFPM2, ZMYND10, ZMYND11, ZNF540, ZNF564, ZNF830, ZPBP2, ZRANB3
Column: bt-30-1-98-supple2.xlsx-GO_BP-Unnamed_93

Genes (1187): AAAS, AACS, AADAC, AARS2, ABAT, ABCD1, ABHD17B, ABL1, ABL2, ACAA2, ACACA, ACACB, ACAD10, ACADL, ACOX3, ACP5, ACSL6, ACTA2, ACTN2, ACTN3, ACTN4, ACVR1C, ADCY5, ADCYAP1, ADGRD1, ADGRF5, ADH1C, ADH7, ADORA2A, ADORA2B, ADRB2, ADRB3, ADTRP, AGFG1, AGTPBP1, AGTR1, AGTR2, AIM2, AKAP13, AKR1C2, AKR1C4, AKT1, AKT2, ALDH1A3, ALDH3A1, ALDOB, ALK, ALKBH5, ALLC, ALOX15, ALOX15B, ALPL, ALX4, AMACR, AMBRA1, AMER2, AMPD3, ANGPT1, ANK2, ANKRD17, ANXA1, AP2A1, AP2A2, APCS, APOA2, APOBEC3B, APOE, APOF, APP, APTX, AR, AREG, ARF6, ARG1, ARHGAP35, ARHGAP44, ARHGEF10, ARHGEF15, ARHGEF37, ARL2BP, ARRB1, ASH1L, ASH2L, ATAT1, ATF4, ATG13, ATG5, ATIC, ATM, ATP1A2, ATP1B1, ATP23, ATP2A1, ATP5F1D, ATP5IF1, ATP6V1B1, ATP6V1G3, ATR, AUH, AURKA, AURKB, B2M, B4GAT1, BAG4, BAG5, BAK1, BAMBI, BARHL1, BAX, BCAR1, BCAR3, BCL11A, BCL11B, BCL9L, BCOR, BET1L, BHLHE40, BHMT2, BIRC3, BIRC6, BLID, BMP2, BMP4, BMP5, BMPR2, BPY2B, BRAF, BRCA1, BRD7, BRINP3, BTNL3, C1QTNF12, C1QTNF2, C2CD2L, C2CD3, C5AR1, CACNA1D, CACNG5, CACNG7, CADM4, CALM3, CALR, CAMK1, CAMSAP1, CANT1, CAPN2, CAPN7, CAPZA2, CARD16, CASP2, CASP3, CASQ1, CAV1, CBFB, CCDC13, CCDC85C, CCKAR, CCL11, CCL13, CCL3, CCL5, CCN1, CCNB1, CCNG2, CCNT1, CCNYL1, CCR1, CCR5, CCT4, CD177, CD209, CD274, CD28, CD300A, CD34, CD4, CD46, CD63, CD81, CDC42, CDC45, CDT1, CEACAM1, CEACAM8, CELF6, CENPE, CENPK, CEP135, CEP85, CETN3, CGA, CGREF1, CH25H, CHAT, CHCHD4, CHD1L, CHGA, CHMP1A, CHMP4B, CHP1, CHRNA3, CHRNB4, CHST1, CIB1, CIBAR1, CISH, CIT, CKAP5, CLCN4, CLDN5, CLEC5A, CLIC6, CLIP3, CLSTN1, CLTC, CLU, CNGA3, CNKSR3, CNOT1, CNR1, CNTF, COL11A1, COL13A1, COL16A1, COL3A1, COL4A6, COL8A2, COPS2, COPS5, COQ8A, CORO1A, CORO1C, COX19, COX7A1, COX7C, CP, CPB2, CPLX2, CPLX3, CR2, CRABP2, CRBN, CRCP, CSF1, CSF2, CSF3, CSH2, CSNK1A1, CSNK1D, CSNK1E, CSNK2B, CST11, CSTF2, CTDSPL2, CTNNA2, CTNNB1, CTSZ, CTTN, CX3CL1, CYBA, CYFIP2, CYLD, CYP27B1, CYP2E1, CYP2F1, CYP4A11, CYP8B1, DAB1, DAB2IP, DACH1, DACT2, DAPK1, DBN1, DCDC2, DCN, DCTN2, DDAH1, DDRGK1, DDX1, DDX47, DEFA1, DEFB1, DENND1B, DGUOK, DHCR24, DHCR7, DHFR, DHX9, DISP3, DLD, DLG1, DLL1, DLX5, DMD, DMP1, DMTN, DNAH1, DNAJC19, DNASE2, DNM2, DOC2B, DOCK10, DOCK8, DPAGT1, DPH6, DPYSL2, DRD3, DRD4, DSP, DTX3L, DUOXA1, DUSP12, DUSP9, DVL1, DVL2, DYNC1H1, DYNLL1, DYNLT1, EAF2, ECT2, EDEM1, EDN1, EEF1A2, EEF2K, EFNA2, EFNA5, EFNB2, EGLN2, EID2, EIF2B2, EIF4A3, EIF4G2, ELANE, ELAVL1, ELL, ELL3, ELOF1, ELOVL6, EMD, EME2, EML2, ENO1, ENPP7, EPHA4, EPOR, ERCC2, ERCC4, ERCC8, ERG28, ERN2, ESPL1, ESRRG, ETFB, ETS2, ETV5, EVI2B, EXOSC2, EXOSC9, EXPH5, EYA1, EZR, F10, F2, F2R, F2RL1, FABP1, FABP3, FADD, FADS1, FAF1, FAT4, FBH1, FBLL1, FBXO22, FCER1G, FCGR2B, FCHO1, FCRL3, FFAR2, FFAR3, FFAR4, FGF19, FGFR1, FGR, FHL1, FHOD1, FKBP1A, FKBP1B, FLNA, FLT3LG, FN1, FOLR1, FOXC1, FOXF2, FOXJ1, FOXN4, FOXO3, FOXP3, FOXS1, FRK, FYN, FZD1, FZD5, FZD6, G6PD, GAB2, GABRB3, GADD45A, GAK, GALR1, GAMT, GAS6, GATA3, GBF1, GCDH, GCNT2, GCSAM, GDF7, GEM, GEMIN5, GFI1, GFUS, GGCX, GGN, GHRH, GHSR, GIP, GJA5, GJB2, GLE1, GLI1, GLI3, GLRX, GLTP, GLUD2, GM2A, GMEB1, GMFB, GNA13, GNB1, GNGT1, GOLGA7B, GOLPH3, GOT1, GPC3, GPER1, GPR149, GPR18, GPX1, GRIA1, GRIN2A, GRIN3A, GRXCR1, GSK3B, GSN, GSTP1, GTF2IRD2B, GYPA, H1-2, H1-3, H3-3A, H4C11, HACD1, HACD3, HAMP, HAP1, HAUS4, HAVCR2, HBM, HCN2, HDAC1, HDAC2, HERPUD1, HEY1, HEY2, HFE, HHEX, HHIP, HIF1A, HIP1R, HLA-DPB1, HLA-G, HMGB1, HMGCR, HMGCS1, HMOX1, HNF4A, HNRNPD, HOOK3, HOXC11, HOXD10, HPN, HPSE, HPX, HSF1, HSPA1A, HSPA1B, HSPA1L, HSPA8, HSPD1, HUS1B, HYAL1, ICAM1, ICOS, ID2, IDE, IFI44L, IFNA7, IFNE, IFNG, IFT25, IGBP1, IGF1, IGF1R, IGF2, IGFBP1, IGFBP3, IGHMBP2, IGL, IKBKB, IL10, IL12B, IL18, IL18R1, IL18RAP, IL1B, IL1RAP, IL1RN, IL23R, IL36R, IL5, IL6, IMPA1, IMPACT, ING2, INPP5D, IPO5, IRAK1, IRS2, ISL1, ITGA4, ITGA8, ITGAM, ITGB1BP1, ITGB4, ITGB5, JAK2, JMJD6, JPH3, JTB, JUN, JUP, KAT2A, KCNA2, KCND2, KCNE5, KCNIP2, KCNIP3, KCNIP4, KCNJ1, KDM4D, KDM5B, KDM6B, KDR, KIF18B, KIF19, KIF2C, KIF4B, KIF5C, KIR2DL4, KITLG, KLC1, KLF4, KLHL2, KLRK1, KMT2A, KNL1, KPNB1, KRAS, KRT1, LAMA1, LAMP3, LATS2, LBP, LCMT1, LCN1, LDLR, LEF1, LEP, LFNG, LGALS1, LGALS3, LGALS8, LGALS9, LGR4, LHX6, LIF, LIG4, LILRA2, LIMCH1, LIMS1, LIX1, LMNA, LMOD3, LOXL3, LPAR1, LRFN5, LRP1, LRP6, LRPAP1, LY9, LYN, MAD2L1, MAP2, MAP2K1, MAP3K2, MAP3K20, MAPK1, MAPK15, MAPK3, MAPK6, MAPK8, MAPK8IP1, MAPK8IP3, MAPRE1, MATN1, MBL2, MCF2, MCFD2, MDFI, MDM2, MECP2, MED1, MEF2C, MEGF10, MESP1, METTL23, MFSD8, MGMT, MID1, MIS18A, MLH3, MLKL, MMP12, MMP14, MMP2, MMP9, MOCS1, MRPL2, MRPL57, MRPS26, MSH2, MSH3, MT-ATP6, MTCL1, MTF2, MTHFR, MTMR3, MTMR6, MTOR, MTSS1, MVK, MYB, MYH15, MYO1E, MYOCD, MYOD1, MYOG, MYOM3, MYRF, NAE1, NAPB, NAPEPLD, NBN, NCAPH2, NCK1, NCKAP1L, NCOA6, NCS1, NCSTN, NDFIP2, NDUFA13, NDUFA2, NDUFAB1, NECTIN2, NECTIN3, NEDD1, NEK10, NEK6, NEU2, NEURL1, NEUROG1, NFATC2, NFATC4, NFE2L1, NFE2L2, NFKBIL1, NGEF, NGF, NHERF1, NHLRC1, NIBAN2, NKX2-3, NLGN1, NLRC4, NLRP3, NOD2, NOG, NOP53, NOS3, NOTCH1, NOX1, NPHS1, NPHS2, NPM1, NPPB, NPR2, NPR3, NPTN, NR1D1, NR2E1, NR4A3, NRAP, NRG1, NSD3, NSUN2, NT5C1A, NT5E, NTN1, NTRK2, NTRK3, NTS, NUCKS1, NUDT17, NUDT21, NUDT3, NUMB, NUP62, NUP98, OGA, OGDH, OGG1, OLFM4, OMD, OPN1SW, OPRL1, OR10H2, OR1L8, OR2AJ1, OR4C16, OR4C6, OR4X2, OR5D14, OSBPL3, P2RX4, P2RY12, P2RY8, PACRG, PAF1, PAFAH1B1, PAK1, PAK5, PAN3, PANX1, PAQR7, PARK7, PARP9, PASK, PAWR, PAX5, PAX8, PCDHGA4, PCK1, PCSK4, PCSK6, PDCD1LG2, PDCD4, PDGFB, PDIA3, PDK3, PDX1, PER2, PEX6, PFN3, PGLYRP3, PHB1, PHB2, PHF1, PHIP, PHOX2B, PI16, PIF1, PIGL, PIK3CD, PIK3R1, PIK3R2, PIK3R6, PIWIL4, PKD1, PKP3, PLA2G1B, PLA2G7, PLCG2, PLD3, PLD6, PLEK, PLEKHA8, PLK3, PLK5, PLN, PLXNA3, PLXNB3, PNPLA4, PODXL, POLA1, POLD1, POLR1B, POLR2J, POPDC1, POU4F1, PPARG, PPFIA2, PPM1L, PPP1R10, PPP1R16B, PPP1R3B, PPP1R3F, PPP1R7, PPP1R9A, PPP2R1A, PPP2R2A, PPP2R2D, PPP3CB, PPP3CC, PPT1, PRDM1, PRDM9, PRDX5, PREX1, PRKAA1, PRKAG1, PRKAG2, PRKCB, PRKCE, PRKCI, PRKD1, PRKN, PRMT1, PRMT2, PRNP, PROM1, PROS1, PSAT1, PSEN1, PSMA3, PSMB2, PSMB4, PSMB5, PSMB7, PSMC3, PSMC5, PSMC6, PSMD11, PSMD12, PSMD13, PSMD4, PSMD5, PSMD9, PTAFR, PTBP2, PTCH1, PTEN, PTGER4, PTK2B, PTN, PTPN1, PTPN22, PTPN6, PTPRC, PTPRN, PTPRT, PUS7, PVR, PYHIN1, RAB11B, RAB31, RAB3A, RAB7A, RAB8B, RAF1, RALBP1, RANBP2, RARA, RARRES2, RASIP1, RASL11B, RB1, RBM17, RBMY1F, RC3H2, RCC1L, REG3A, RELN, REN, RGN, RGS2, RGS9BP, RHBDF2, RHOA, RHOBTB3, RHOC, RHOQ, RIPK1, RIPK2, RIPK3, RITA1, RLF, RLN3, RND2, RNF144A, RNF19A, RNF20, RNF5, RNF8, RNFT1, ROCK2, ROPN1B, RORA, RORC, RPGRIP1, RPL15, RPL24, RPL7A, RPS16, RPS21, RPS27A, RPS5, RPS6KA4, RPS7, RPTOR, RREB1, RRM2, RSF1, RTN4RL1, RUFY3, S1PR1, S1PR4, SAMD4B, SAMHD1, SCAP, SCD, SCN1B, SCN2B, SCN5A, SDC1, SDC4, SDCBP, SDHD, SEC13, SEC16A, SEC24C, SEC61A1, SEH1L, SELENOK, SELENOS, SEMA3B, SERPINE2, SESN1, SESN2, SET, SETD5, SETDB1, SF3B3, SFRP2, SGSM2, SHH, SHMT2, SHTN1, SIRT1, SIRT4, SIX5, SKI, SLAMF6, SLC10A4, SLC12A5, SLC13A2, SLC16A10, SLC1A2, SLC1A6, SLC22A16, SLC22A6, SLC25A19, SLC2A11, SLC30A4, SLC34A1, SLC35B2, SLC35F6, SLC38A3, SLC39A10, SLC3A2, SLC45A3, SLC8A2, SLC9A5, SLF2, SLIT2, SMAD3, SMG8, SMO, SMPD3, SMURF1, SNAI2, SNAPIN, SNCA, SOD1, SOD3, SOS1, SOX30, SOX4, SOX6, SOX9, SP3, SPATA32, SPDYA, SPESP1, SPG7, SPIRE1, SPO11, SPRR2A, SPTY2D1, SRC, SRP54, SRPK1, SRSF12, SRSF6, SSTR3, STAR, STARD3NL, STAT3, STAT6, STX1A, STX4, STX8, STXBP1, STXBP5, SUCNR1, SUFU, SULF1, SUPT6H, SWAP70, SYCP1, SYK, SYNJ2BP, SYT13, SYT2, SYT3, SYT6, SZT2, TACSTD2, TAF11L2, TAF7, TAL1, TAOK1, TAPT1, TARDBP, TBX3, TBX6, TBXA2R, TBXT, TCAF1, TERB1, TERF1, TESPA1, TFAP2A, TFAP2B, TFDP2, TFEB, TFRC, TGFBR1, THBS1, THOC3, TIAL1, TICAM1, TIGAR, TIRAP, TLN1, TLN2, TLR4, TM7SF3, TMEM33, TMEM37, TMPRSS6, TMSB15A, TMTC1, TNF, TNFRSF1B, TNFSF14, TNFSF8, TNKS, TNNI2, TNRC6B, TOMM20, TOR2A, TRADD, TRAF2, TRAF3IP2, TRAPPC6B, TRIM15, TRIM54, TRIM63, TRIM71, TRMT2A, TRMT5, TSC1, TSKU, TSPAN6, TSPO, TSPY2, TTL, TUBG1, TUFT1, TWF2, TXNIP, TYMS, TYROBP, UBASH3B, UBE2B, UBE2C, UBE2I, UBE2J2, UBE2K, UBE2V1, UBL4B, UBL5, UBQLN4, UCN, UHMK1, ULBP1, USP17L8, USP2, USP28, VAPA, VASN, VCAN, VDAC1, VDR, VEGFA, VIL1, VIP, VPS13D, VPS18, VPS33B, VPS35, WASF1, WDFY2, WDR19, WDR48, WDR5, WEE2, WHAMM, WIPF2, WIZ, WNT1, WNT10B, WNT4, WNT5A, WNT7A, XBP1, XCL1, XK, XPA, XRN1, YES1, YJU2, YWHAE, YWHAG, ZBTB49, ZEB1, ZFP91, ZFPM1, ZHX1, ZNF268, ZNF580, ZNF639, ZNF653, ZNF804A, ZNF830, ZNF93
Column: bt-30-1-98-supple2.xlsx-GO_BP-Unnamed_94

Genes (1158): AAR2, ABCA1, ABCG1, ABCG5, ABL1, ACADL, ACAP3, ACD, ACLY, ACOX2, ACSL1, ACSL3, ACTN2, ACTN4, ACVR1, ACVR1C, ACVRL1, ADAM17, ADAMTS7, ADAMTS8, ADCY3, ADCY9, ADCYAP1, ADGRB1, ADGRB3, ADH6, ADIPOQ, ADORA2A, ADPGK, ADRA2A, ADRA2C, ADRM1, ADSS1, AFP, AGER, AGO3, AGT, AGTR2, AHCYL2, AJAP1, AKR1B1, AKR1C2, ALB, ALDH1A1, ALDH1B1, ALDH3A1, ALKBH5, ALOX12, ALOX12B, ALOX15, ALS2, AMBP, AMT, ANGPT2, ANK1, ANKRD16, ANKZF1, ANXA2, AP2B1, AP3B1, APAF1, APOA1, APOBEC1, APOBEC3C, APOD, APOM, APP, APPL1, AREG, ARFGAP3, ARG1, ARHGAP8, ARL2, ARPIN, ARRB2, ASAP3, ASS1, ATG5, ATM, ATP1A2, ATP1B2, ATP5MG, ATP6V0A2, ATP6V0E2, ATP6V1D, ATP6V1F, ATP6V1G3, AVPR2, AZIN1, B3GAT3, B3GNT5, B4GALT4, BABAM2, BAG5, BAX, BBC3, BBS5, BCL2, BCL6, BCLAF1, BCO2, BCR, BDH1, BEST1, BEST2, BGN, BIN3, BIRC2, BLM, BMAL1, BMP10, BMP2, BMP4, BMP7, BMP8A, BMPR2, BPIFA1, BPY2C, BRAF, BRINP1, BRSK1, BRWD1, BST1, BTK, C1QL4, C1QTNF12, C2CD4A, C3, CAB39, CACNA2D1, CACNG4, CACYBP, CALCA, CALM1, CAMK1, CAMK2A, CAMK2D, CAPN10, CAPZB, CASP2, CASP6, CASP9, CASQ1, CASTOR1, CAV1, CAV3, CC2D1A, CCAR2, CCBE1, CCDC63, CCDC71, CCDC8, CCDC87, CCKBR, CCL11, CCL13, CCL19, CCNB1, CCNB1IP1, CCNH, CCNY, CCR2, CCR5, CCR6, CCR7, CCSAP, CCT2, CD151, CD160, CD180, CD1A, CD200, CD200R1, CD276, CD28, CD300A, CD300LF, CD36, CD47, CD63, CD80, CDAN1, CDC14C, CDC42BPB, CDC5L, CDK5R1, CDKL3, CELF5, CEND1, CENPN, CENPP, CEP120, CEP162, CERS2, CFAP61, CFI, CFLAR, CFTR, CGAS, CHCHD4, CHEK2, CHMP5, CHRNA3, CHRNA4, CHRND, CKAP4, CKS1B, CLCF1, CLCN5, CLDN4, CLEC4C, CLEC4E, CLEC4G, CLN8, CLRN1, CLSTN1, CLU, CNIH4, CNOT6L, CNP, CNR1, CNR2, CNTD1, CNTN4, CNTRL, COBL, COL11A2, COL1A1, COL3A1, COL4A1, COL6A1, COMP, COQ9, CORO1A, CORO1B, COX7A2, COX7A2L, COX8A, CPB2, CPEB2, CPLX1, CPNE9, CPT1C, CRB2, CREB1, CREB3L4, CREBBP, CRELD1, CRNN, CROCC, CSF2, CSF2RA, CSHL1, CSNK1D, CSNK1E, CSNK2A1, CSTF3, CTC1, CTHRC1, CTNNA2, CTNNB1, CTNNBIP1, CTSF, CTTN, CUBN, CX3CL1, CXCL1, CXCL13, CXCL6, CXCL8, CYBB, CYLD, CYP7B1, DAG1, DAPK3, DAXX, DBH, DCC, DCTN1, DDAH2, DDIT3, DDT, DDX3X, DECR2, DEFA4, DEFB104B, DEFB129, DEFB132, DEFB4A, DEUP1, DFFA, DGAT2, DGCR8, DGKQ, DHX38, DHX9, DICER1, DIO1, DIO3, DKKL1, DLG2, DLL1, DLX6, DMAC1, DMD, DMPK, DNAJA1, DNAJB1, DNAJB2, DNAJC15, DOC2A, DOCK7, DPAGT1, DPP4, DPYS, DPYSL3, DRD1, DRD2, DRD4, DRD5, DTX3L, DUSP15, DUSP22, DVL2, DVL3, DXO, DYNC1I2, DYRK3, DYSF, ECE1, ECHDC2, EDN1, EDNRA, EEF1E1, EFCAB7, EFNA1, EFNA3, EGF, EGFR, EGLN2, EHD3, EHF, EIF2AK2, EIF2B5, ELANE, ELF3, ELMO1, ELP1, ENDOG, ENO1, EP300, EPHA5, EPHB2, EPS8, ERCC3, ERCC6, ERLEC1, ERP29, ESRRA, ETFDH, EVC, EXOSC4, EYA1, EYA2, F2R, F2RL1, F2RL2, F3, FA2H, FAAH2, FAAP20, FABP9, FADS3, FANCC, FARP2, FBN1, FBXO10, FBXO5, FCN1, FES, FFAR3, FFAR4, FGA, FGD5, FGF12, FGF20, FGF21, FITM2, FKBP1B, FLCN, FLG, FLOT2, FLT1, FMN1, FMO1, FOLR1, FOXB1, FOXI1, FOXL2, FOXP3, FRS2, FTMT, FTSJ1, FXYD7, FYCO1, FZD3, FZD6, G6PC3, GABRD, GAK, GAL, GAS6, GATA2, GATA6, GBA1, GBP4, GCNT3, GCSH, GFPT1, GHRHR, GHRL, GINS1, GJB1, GJB2, GLI1, GLI3, GLS, GNA11, GNA12, GNAQ, GNB5, GNGT1, GNL3, GNPAT, GOSR1, GPATCH2, GPER1, GPLD1, GPR143, GPR26, GPR62, GPX2, GRB2, GREB1L, GREM1, GRHL3, GRIN2B, GRN, GRP, GSK3A, GSN, GSTO1, GTF2A1L, H1-3, H1-4, H3-3B, H3C1, H4C3, HACD3, HAND2, HAUS7, HBB, HBEGF, HBS1L, HDAC1, HDAC2, HDC, HECW1, HEG1, HERPUD1, HEXIM1, HEY2, HFE, HIF1A, HLA-E, HLX, HMGB4, HMGCR, HMGCS1, HMGCS2, HNF1B, HNRNPU, HOXD11, HPRT1, HRAS, HSD17B4, HSF5, HSP90AA1, HSP90B1, HSPA1A, HSPA1B, HSPA1L, HSPA2, HSPA4, HSPA9, HSPBP1, HTR1A, HTRA2, HUS1, HYOU1, IBTK, ICOS, ID2, ID4, IFI16, IFNA8, IFNG, IFNK, IFNLR1, IFT27, IGF2, IGFBP2, IGFBP4, IGLL1, IL10, IL12B, IL12RB1, IL18R1, IL18RAP, IL2, IL27RA, IL6, ILDR1, IMPA2, ING2, INHA, INPP5F, INPP5J, INSIG1, INTS6L, IRAK2, IRAK4, IRF1, IRS1, IRS2, ISG20, ISL1, IST1, ITGA11, ITGAV, ITGB2, ITGB6, ITGBL1, ITPKB, JUN, JUNB, JUP, KASH5, KCNIP2, KCNJ10, KCNJ11, KCNJ2, KCNRG, KCTD11, KCTD7, KDM6B, KEAP1, KIF11, KIF3A, KIT, KLF12, KLF4, KLHDC8B, KLK13, KLK7, KLRK1, KMO, KNL1, KRT2, KRT8, LACRT, LAMTOR5, LARGE1, LCE1D, LCE5A, LCP1, LDLR, LEO1, LEP, LEPR, LGALS1, LGALS9, LHX1, LILRA5, LILRB1, LIME1, LIPA, LMF1, LMO4, LOX, LOXL2, LPAR2, LPIN1, LPO, LRFN4, LRP1, LRP6, LRP8, LRRK2, LSM4, LTBP3, LTF, LYN, MACROH2A1, MADCAM1, MAF, MAG, MAML1, MAP2K1, MAP2K4, MAP3K12, MAP3K20, MAPK1, MAPK3, MAPK7, MAPK9, MARK4, MAVS, MBOAT1, MBP, MCOLN1, MDK, MDM2, MED12, MED21, MED25, MED8, MEF2A, MEF2C, MEF2D, MEIOC, MGMT, MIEF2, MIF4GD, MLLT3, MLXIPL, MMP12, MMP14, MMP8, MOCS2, MORC1, MORC2, MRAP2, MRC1, MRGBP, MRPL24, MRPL4, MRPL55, MRPS24, MRPS28, MSH4, MSH6, MSN, MT-ATP8, MTA1, MTMR2, MTMR7, MTOR, MTR, MYMK, MYO1C, MYO7A, NAA20, NABP1, NACC2, NCAN, NCAPG, NCAPG2, NCBP1, NCOA1, NDC1, NDEL1, NDST1, NDUFA3, NDUFB1, NECAB2, NECTIN1, NEFL, NETO2, NEUROD4, NFAM1, NFATC2, NFATC4, NFE2L1, NFE2L2, NFIB, NIFK, NKX3-1, NLRP1, NLRP6, NMRK2, NOBOX, NOD2, NOG, NOP53, NOS1, NOS3, NOTCH1, NOTCH2, NOX4, NPAS4, NPHP4, NPPA, NPPC, NPTN, NR1H4, NR4A3, NRCAM, NRDC, NRXN1, NSMCE2, NT5C2, NTN1, NTRK3, NUDT16, NUDT4, NUP107, NUP133, NUP42, NUP62, NUP88, NUS1, NUSAP1, OBSL1, OCRL, ODAM, OGN, OPA1, OPN1LW, OPRM1, OR14L1, OR1N2, OR4B1, OR4C11, OR5D14, OR5L1, OSCAR, OXR1, OXTR, PACSIN1, PAFAH1B1, PAK1, PAK3, PAQR3, PARK7, PAX2, PAX6, PAX8, PAXIP1, PBLD, PBX3, PCARE, PCDHGA3, PCGF2, PCNA, PDE8A, PDE8B, PDGFRA, PDK4, PEX1, PEX14, PFKFB2, PFN1, PGAM5, PGC, PGLYRP2, PHF23, PHOX2B, PICALM, PID1, PIGB, PIGY, PIH1D1, PIK3CG, PIK3R2, PIK3R3, PIKFYVE, PINK1, PKIG, PKN1, PKN2, PLA2G15, PLA2G2A, PLAGL1, PLCB1, PLCG2, PLG, PLK1, PLK3, PLP1, PML, PMPCB, PNKP, POFUT1, POLB, POLD3, POLE3, POLG, POLN, POLR2K, POP5, POR, POU4F2, PPARD, PPARG, PPARGC1A, PPARGC1B, PPM1A, PPM1E, PPM1F, PPP1R13B, PPP1R3E, PPP2CA, PPP2R2A, PPP2R3C, PPP2R5B, PPP4R2, PPRC1, PRAG1, PRDM7, PRDX2, PRDX6, PRKAA1, PRKAB1, PRKAG1, PRKAR1B, PRKCA, PRKCD, PRKCE, PRKCZ, PRL, PROX2, PSEN1, PSMA4, PSMB11, PSMB3, PSMB6, PSMB8, PSMC4, PSMC6, PSMD1, PSMD10, PSMD12, PSMD13, PSMD5, PSMD6, PSMD7, PSME1, PSME4, PTEN, PTGER4, PTGS2, PTK2, PTK2B, PTN, PTPN11, PTPN3, PTPN6, PTPRC, PTPRN2, PTTG1, RAB11A, RAB14, RAB21, RAB26, RAB31, RAB3GAP1, RAB5A, RABGAP1L, RAD1, RAD23A, RAD51, RANGRF, RAP1A, RAPGEF2, RARB, RASA3, RB1, RB1CC1, RBFOX1, RBM23, RBMXL3, RBPJ, RBSN, RC3H1, RCC1, RCHY1, RDH10, RDX, RECQL5, RELN, REM2, REST, REXO2, RGL1, RGPD4, RGS14, RGS2, RGS4, RHBDF1, RHOA, RIF1, RIGI, RIPK1, RIPK2, RIPK3, RIPOR2, RND3, RNF152, ROCK2, ROGDI, ROR2, RORA, RORC, RPE65, RPGRIP1L, RPL17, RPL26, RPL8, RPS17, RPS23, RPS6, RPS6KA5, RSAD2, RSF1, RTN4RL2, RXRA, RYR2, S100A1, S100A12, SAMD4A, SARM1, SARNP, SATB1, SAV1, SAXO6, SCN11A, SCN2B, SCN4B, SCN7A, SCO1, SCP2, SDC4, SEMA3G, SERINC2, SERPINB6, SESN2, SET, SETD1A, SETD3, SETMAR, SFI1, SGIP1, SHANK2, SHH, SIRT2, SIRT3, SIX1, SKA2, SKOR1, SLAMF6, SLC12A1, SLC1A7, SLC20A1, SLC25A12, SLC2A1, SLC2A14, SLC39A7, SLC41A1, SLC4A5, SLC50A1, SLC5A12, SLC6A1, SLC7A9, SLC8A3, SMAD1, SMAD2, SMAD4, SMC1A, SMC1B, SMC3, SMG6, SMPD4, SMPX, SMURF1, SNAP23, SNAP25, SNAP47, SNAPIN, SNX9, SOCS1, SOD1, SORL1, SORT1, SOST, SOSTDC1, SOX10, SOX11, SOX4, SOX8, SPAAR, SPAM1, SPC24, SPDYA, SPI1, SPINK5, SPINT3, SPRED2, SPRR2B, SQSTM1, SRF, SRP68, SRPK2, SRSF1, SRSF7, SRSF9, SSH1, STAM, STAP1, STAT3, STC1, STIL, STK33, STK38, STK39, STMN1, STMN2, STOM, STX17, STX19, STX4, STX7, STXBP2, SUMO2, SUN1, SUV39H1, SV2A, SVBP, SWAP70, SYT1, SYT11, TAB2, TAB3, TAF1, TAF3, TAF7, TAPT1, TBC1D20, TBL1Y, TBR1, TBX1, TBX20, TBX21, TCAP, TDG, TEK, TFDP1, TGFB1, TGFBR2, TH, THBS4, THEM4, THEMIS, TIA1, TICAM2, TICRR, TIMM22, TIRAP, TLR2, TLX2, TMC1, TMEM131L, TMEM64, TMEM79, TMF1, TMPRSS6, TMSB15A, TNF, TNFRSF11A, TNFRSF12A, TNFRSF13B, TNFSF13, TNFSF13B, TNNI3, TOB2, TOGARAM1, TOMM20L, TOP2A, TOPBP1, TP53, TP63, TPR, TRAPPC6B, TRIM21, TRIM33, TRIM72, TRMT5, TRMT9B, TRPC1, TRPC3, TRPM1, TRPM4, TRPM6, TRPS1, TRPV1, TRPV4, TSC2, TSKU, TSPAN13, TSPOAP1, TTC7A, TWF2, TWIST1, TYROBP, TYSND1, U2AF1L4, UBASH3A, UBE2L3, UBE2QL1, UBE2V2, UBR3, UNC119, USP17L7, UVSSA, VAPB, VAV3, VEGFA, VIL1, VPS11, VPS18, VPS37A, VPS4A, WAC, WASHC2C, WASL, WDR19, WNK1, WNT3, WNT5A, WNT7A, WT1, WWC2, XDH, XIAP, XPC, XYLT1, YWHAH, YY1, ZBTB7B, ZDHHC20, ZMYND11, ZMYND8, ZNF207, ZNF219, ZNF24, ZNF35, ZNF639, ZRANB3
Column: bt-30-1-98-supple2.xlsx-GO_BP-Unnamed_95

Paper: PMC8724844 (part 47 of 138)
